Paper: PMC8965246
Source: Rummagene, which extracts columns of genes from supplementary tables. Genes are given as human symbols even where the study used another organism, and not in the table's order.

Column: Table_1.docx-0-Gene
Caption: method. All premiers were obtained from GENERAY Biotechnology (Shanghai, China) and are summarized in **Additional File 1: Table S1**  Click here for additional data file
Genes (15): COMP, SDC1, SV2B, COL1A1, RELN, COL1A2, CHPF, COL6A1, GAPDH, CREB3L1, BAD, THBS2, COL6A2, ITGA11, MMP11

Column: fonc-12-856712.nxml--Immunomodulators
Caption: And CHPF DNA methylation was markedly positively correlated with most chemokines and receptors ( **Table 3**)  Correlation analysis between CHPF expression/DNA methylation and chemokines, receptorsTISIDBrho, n = 1100CCL2CCL3CCL4CCL5CCL7CCL8CCL11CCL13CCL14CCL17CCL18CCL19CCL20CCL21CCL22CCL28CX3CL1CXCL1CXCL2CXCL3CXCL5CXCL6CXCL8CXCL9CXCL10CXCL11CXCL12CXCL13CXCL14CXCL16CXCL17XCL1XCL2CCR1CCR2CCR4CCR5CCR6CCR7CCR8CCR10CX3CR1CXCR1CXCR2CXCR3CXCR4CXCR5CXCR6
Genes (55): LAG3, CD244, CD70, ADORA2A, KLRC1, PVR, TNFSF14, TNFRSF18, TGFBR1, CD160, CD276, BTLA, IL6R, CD48, RAET1E, TNFRSF8, LTA, LGALS9, CD80, TNFRSF14, HAVCR2, VTCN1, CD28, CTLA4, TIGIT, IL6, CD86, CXCR4, PDCD1LG2, TNFSF4, TNFRSF25, CD40LG, IL10, TNFSF9, TNFRSF13C, ICOS, TNFSF13, TGFB1, MICB, TNFSF15, PDCD1, CSF1R, KLRK1, IL2RA, CXCL12, CD96, ICOSLG, IDO1, TNFRSF4, TNFRSF13B, CD40, IL10RB, TNFSF13B, TNFRSF17, TNFRSF9

Column: fonc-12-856712.nxml--MHC_molecules
Genes (21): HLA-F, HLA-DMB, HLA-G, B2M, HLA-DPB1, HLA-DMA, HLA-C, HLA-DPA1, HLA-DRA, HLA-DOA, HLA-DQA1, HLA-DQA2, TAP2, HLA-E, HLA-DRB1, HLA-B, HLA-DQB1, TAPBP, HLA-DOB, TAP1, HLA-A

Column: fonc-12-856712.nxml--Chemokine
Genes (48): CCR6, CXCL9, CXCL6, CCR7, CXCL12, CXCL17, CXCL2, CCR2, CCR8, CXCL16, CXCL11, XCL1, CCL8, CXCR3, CX3CL1, CCL3, CXCL13, CXCL3, CCR4, CXCL1, CCL28, CXCR1, CCL22, CCL19, CCL7, CCR5, CCL18, CCR1, CCL11, CXCR4, CXCR6, CXCR2, CCL13, CXCL8, CX3CR1, CCL4, CXCL10, CXCL14, CCR10, XCL2, CCL17, CCL21, CXCL5, CXCR5, CCL20, CCL5, CCL2, CCL14
